Paper: PMC9278650 (part 4 of 4)
Source: Rummagene, which extracts columns of genes from supplementary tables. Genes are given as human symbols even where the study used another organism, and not in the table's order.

Column: Data_Sheet_1.XLSX-differential_expressed_genes-gene
Caption: 1, discovering 26 gene modules (Figure 1A, genes in each module were listed in **Supplementary-Data-Sheets.Xlsx**)  Click here for additional data file
Genes (1064): LCN15, GABRG1, CES4A, FREM2, COL5A1, PRPH, SERPINB2, KLHDC7A, C16orf89, PTCHD4, GMNC, TGFB2, VASH2, FCRL1, UCMA, ADAMTS18, COL16A1, CFAP251, CERS1, DDTL, SERPINF2, CAGE1, MOG, STYK1, ATCAY, NRXN2, LEP, C1QL1, ARRDC2, NR4A1, LY6H, HYAL4, TOB1, TRPC4, DIO2, EPHA3, MARVELD2, SPP1, UNC13C, ABRA, PLAC8, PSD, OLR1, PCDHAC1, CENPM, KCNT2, MAPK10, ETNPPL, AICDA, TNFRSF11B, CHST6, NALF2, TNMD, SPOCK3, LEF1, ACKR2, BMAL2, CYTIP, CP, PHLDA1, DNASE1L3, EXOC3L4, SLC29A4, COL22A1, KANK4, NPY2R, KLHDC8A, DCDC2C, GBX1, CILP, NPFFR2, SMIM5, BMP6, CIT, ZAP70, GSTA1, GADL1, ANKRD22, POU5F1B, HAPLN4, CHAC1, LRRC3B, PTGDS, CXCR1, SSC5D, CCDC158, GLI3, DDAH1, LOXL4, PROSER2, TACSTD2, ADAM12, GPRC5A, CNGB3, RIMS2, PLAGL1, DGKI, ITGAD, ARSJ, ADGRG4, KDM4E, F2RL1, APBB1IP, NPW, MBNL3, NGEF, TEX29, NCR3LG1, PCBP3, TSPAN8, GSDMB, GABBR2, BIRC5, ZIC1, SAA1, PRUNE2, KNDC1, PCDHA3, EDN1, ANKDD1B, PPP1R42, FIBIN, GRB7, CHDH, FAM181A, FRZB, ANKS4B, F2RL3, MFAP4, GADD45G, FABP6, FATE1, PCK1, LMO3, PCDHA8, GOLGA7B, KLRD1, TMEM229A, ANLN, GRIA2, DEGS2, PRKAG3, MDFI, PEAK3, KY, SCN4A, GLIS1, SERPINE2, TUBA3E, FAT3, GDF7, GP5, ENC1, ACE2, PLCE1, CXCL14, HBB, B3GAT2, GRIA1, HAPLN3, BGN, RAB17, CDKN1A, VSTM2L, BPI, TTR, MT1X, ZNF727, DEPP1, SYT17, CCL16, INHA, BCL2A1, SCN1A, PLA2R1, MGAT5B, VCAN, GNLY, MT1HL1, HOXD4, CAMP, CYLC1, PRDM1, PDLIM7, THBS2, RCN3, TF, GRIK4, PTGFR, NTN5, PLXDC2, CDC50B, HCAR3, TNFRSF13C, TYMS, ASIC2, TEX11, GRIA3, LAD1, TSPEAR, XCL1, TMEM72, CYP4F3, WNK2, PIM1, CCL24, CHD5, RNF182, SIK1, HEY2, COX20, RASEF, LEFTY2, SNAP25, LUM, CLEC2L, PCSK1N, ACTG2, TUBB3, CIDEA, BEGAIN, EPN3, ITGBL1, RASL11B, HMCN2, SCART1, SPINK1, C6, PLEKHN1, ILDR1, CDKN2A, AMPD1, TBX15, ALOX15B, PPP1R1A, DHRS9, FSHR, COLQ, PHACTR1, TM6SF2, S100A8, C2orf72, KLHL14, CPXM2, BOC, CHST9, CACNB2, WIF1, IGF1, EVC2, ERMN, RSPO2, CD79A, KCNK2, PTPRZ1, CD22, S100B, TECTB, NTRK1, AMHR2, TNC, NXPH4, SCG5, ELN, GDPD5, DIAPH3, AEBP1, ADAMTSL1, SLC16A7, MT3, SNCA, IQCN, EHF, NLRP2, SCARF2, PCDHA2, DNM1, GABRD, SULF1, LASP1NB, VGLL3, CAPN6, CRABP2, LAIR2, MUSK, MTURN, OGDHL, ADAMTS10, SCML4, CDH11, UNC13A, TPRG1, FREM1, OLFML2B, SDC1, GNA14, SERTM2, PDE1A, CD3G, ANO3, PFKFB1, OGN, MND1, PPBP, TMEM59L, CELA2B, RET, RPRML, GRXCR2, GZMB, ETV4, NDP, SYT16, CYSLTR1, SCT, C19orf33, ADAM18, KCNK12, KIF4B, SPAM1, PCDHA9, MSTN, COL5A2, IL20RA, SERPINF1, PCDHA4, SLC36A2, LRRC14B, PNMA6A, CHRNA4, DLK1, ATP1B3, LVRN, CLEC4C, MYH2, IL13RA2, PLVAP, SEC14L5, MIA2, FCRL3, TGFA, HTR1A, TPBGL, WFDC3, CREG2, GALNT13, CASP12, CNR1, LRRC8E, CDH7, POSTN, FAM181B, FGFR2, KCND2, TENT5B, BBOX1, SH3BP5, PTPRH, NRCAM, PGAM4, RIPOR2, SLC25A41, BRINP2, THY1, PPP1R36, FPR2, ZBBX, PCARE, STAT4, BANK1, MGP, CCNA1, CCDC178, CLSTN2, CD247, IL17RB, ANGPTL5, IGLL5, CENPW, SKOR1, TTC9, MYH15, PLA2G4F, TMT1B, SRPX2, GRAMD2A, KCNJ6, DUOXA1, AQP9, ST6GALNAC5, GALR1, TMEM119, GLI2, NPTX2, CHRDL1, CST2, TPH1, SLC30A8, CYP4B1, FGFR4, SFRP4, SLC19A2, ADAMTS17, SGO1, CHRNE, TMEM244, HORMAD2, TINCR, KIAA1755, GDNF, ANKRD45, ATP1B4, MOXD1, PLAAT5, ASGR2, TXK, COL24A1, RAG2, PAPPA2, CPNE5, MED12L, SLC16A9, CTSK, SCO2, FABP4, SCUBE2, FCRL6, SLPI, USP2, OR6C68, SVEP1, LOXL1, LGI1, PAX8, KLHL31, NPPC, TBX19, LRTM1, CPZ, PLA2G12B, NME8, SARDH, HHIPL2, PCDHA6, NLRP7, NELL2, FN1, RXFP1, MLC1, SLC2A5, GPR149, TBX21, SOWAHB, L1TD1, SHOX2, TMEM132B, CD5L, AADACL3, LRRC18, MPP3, PENK, DNAH5, KCNG3, TMEM191C, SGK2, MINAR1, PLIN1, COL1A2, HYI, EYA2, CHRNA10, SCUBE1, ABCG2, RGR, SLC38A4, KCNIP2, SEMA3D, HTR2A, ZCCHC12, NUGGC, IL17D, HAVCR1, PRELP, UNC80, COL12A1, TOP6BL, F2RL2, HAPLN1, GRIN2B, RTKN2, SERTM1, SP6, SACK1B, SOX2, GSC, SCGB1D2, SLC19A3, TLR10, TMEM132E, HYDIN, WDR64, VNN1, BOK, MAGEC3, ECT2L, BLM, CKMT1B, OLFM3, MOV10L1, CCDC80, NKX3-2, OXER1, PNMA3, CGA, NR4A3, IFITM10, GDF6, FBXO39, PRG4, MEST, PCDHA12, CHRNA1, SLC5A1, PITX2, RCVRN, MYB, SMIM2, CLIP3, RBP4, ADAMTSL2, IL11, NICOL1, AOC3, PRAM1, KERA, PDE11A, PDE4C, LGR5, ANGPTL4, NKG7, GDF15, GSG1L, SYT12, HUS1B, ESM1, KIAA1549L, BRSK1, CSF3R, PPP1R1B, CIMIP5, CCL8, DBX2, FOXF2, FASN, KIF18B, CNBD1, LAMA1, KCNMA1, LOX, ANKRD31, NR4A2, NKX2-2, C14orf132, GLYATL2, SYT14, AKR7L, TINAG, ARHGAP33, RALYL, SHISA2, CPNE4, MKX, CYP4A11, RASL10A, NPPB, AFF2, PTK7, PPP1R27, DIRAS2, TMEM114, NRK, MXRA5, HLA-DRB5, DNASE1L2, SLC4A1, TMPRSS4, PRSS23, KIF21B, CFTR, ASGR1, RUNX2, SHISA8, NEB, FAM180B, DPYSL3, ATF3, WNT9A, IGFBP2, A4GNT, SLC7A10, CARD18, SAMD11, LGALS4, NPNT, SLC22A7, CCL2, NOX4, COL14A1, VSX1, TCF24, C1orf105, ASPNAT, PCDHA11, NDC80, GOLGA8T, CYP19A1, C1QTNF3, CCDC28B, C1QTNF6, KCNN2, PRR15, C1QTNF7, OMD, GSDMC, MRAP, SLN, ISL2, NECAB2, CLEC4E, STEAP1, TMEM38A, ARHGAP22, EN1, CBLN4, TFAP2A, LPAR2, HCAR2, EPHA4, TENM1, IL2RG, CD40LG, CST6, LRRC7, HCAR1, BLID, RUNX1, MRO, TNFRSF10C, GALNT8, PTPRF, EPHA5, RYR3, KIRREL3, CNTNAP4, SLC44A5, MYO3B, TNFRSF12A, CCL28, CERCAM, WDR62, RGS9BP, DLK2, IRX6, MYLK4, MRAP2, CSTA, CCL4L2, MYT1, CALB2, CEL, PTPRN, TMEM178B, CDH15, SLITRK4, GREM1, NHERF4, TMEM130, CDRT4, LBX2, CLMP, SYT5, CD177, PHACTR3, MFAP5, ATP2A2, COL20A1, PLPP4, CIDEC, MYL1, CRHR1, RBM46, TAF7L, ARHGDIG, SOCS2, ADGRG5, VWCE, LDLR, FGF10, CEACAM4, NMB, AQP8, ALB, TYR, TIFA, FOXC2, LYPD1, CRISPLD1, ZNF365, DISP3, A1CF, FBXO17, LRP2, HOOK1, LDLRAD3, FCN1, F7, HBA2, TREML2, SOD3, MCF2L2, ACAN, COL1A1, OR10P1, TMEM45A, TMEM200A, HGD, FETUB, LRTM3, UBE2U, RASGRF1, C9, ZC3H12D, AGBL2, A3GALT2, SPATA22, FFAR2, FMO1, PSD2, CEMIP, TEX9, ID4, CNTN5, PRRX2, SPTBN2, PODN, TAS2R60, PLEKHH2, EREG, REDIC1, NPPA, KIF1A, FNDC7, LMO1, XG, MYOZ1, MAST1, THBS3, C3orf80, LTBP2, CA5B, DRP2, COL3A1, FMOD, RTL3, DCX, FOXS1, TRARG1, TUBA3D, P3H2, CIDEB, PTDSS1, TSPAN19, PCDHA10, MXRA8, BMP7, DDIT4, PBX4, PCDHA13, CKMT1A, NLRP6, HPCAL4, NRG1, FFAR4, SLCO1B3, SPON2, GLYAT, MICALL2, MMP17, COL11A1, SYTL5, PRDM7, RPH3A, NGFR, CFH, ZSCAN4, SPON1, CRACD, ABI3BP, ANKRD24, S1PR5, ACVR1C, LAMP5, SLC4A8, UCHL1, DPEP1, SKIDA1, TIMD4, NSG1, SEZ6L, SCD, EFEMP1, LOXL2, BTBD19, OCM, PABPC1L, MS4A3, ISM2, OVOL3, KCNS2, ANKRD34C, PLA2G3, RSPO3, PPP2R2B, MATN4, PITX1, LIPE, ZYG11A, GRIK5, PRF1, TLL1, PCDHA7, MYLK2, GOLGA6L4, ART5, LPAR3, SLC25A2, ARRDC5, TPSG1, TOGARAM2, MYH6, TAFA5, ANKRD55, SEL1L2, SLCO1B1, LY6D, SLC6A6, SMTNL2, ADAMTS2, ATG9B, SCN11A, NUDT11, ALAS2, PSORS1C1, AMPH, DEFB132, DHRS7C, ATP2B3, SBK2, GBX2, C1orf167, PODNL1, FOXL2NB, POU2F3, FAM81A, TMEFF2, ADCY2, P2RY13, ACTL7A, SNED1, CACNA2D3, KLHL32, NXF3, ATRNL1, PHF21B, CRLF1, KCNF1, FNDC4, CD226, P4HA3, PLPPR1, PSMA8, GPR173, ZNF469, CORIN, FRMD7, CNGA4, CHGB, TRIM67, MATN3, SFRP5, GPBAR1, TCIM, OR52K2, GYG2, BEND6, SLC10A4, MEI4, ROR2, FAM135B, IGFN1, LILRA2, CGN, NOX5, STK17B, DCC, PI16, NALF1, SUPT20HL2, SYTL2, PIP5KL1, GAP43, LSAMP, MAP3K7CL, ABCA13, CA3, P2RX1, ADAM2, SMOC2, RAB3C, RBP5, ADAM11, MYO1D, PDE8B, SCG2, AREG, FAP, KEL, MME, SHANK1, CLEC11A, OR6C2, SPRED3, SRCIN1, TP63, FCRL5, MMP9, DDX11, FBLL1, ADIPOQ, ELAPOR1, DPYS, CYP27C1, NKAIN1, WSCD2, FLRT2, HBG2, NXNL2, NWD2, CACNA1S, NXPH1, AGMO, EXPH5, C2CD4B, CYP2C19, GLI1, ADGRG7, PCNX2, TGFBR3L, TUBB4A, QPCT, MELK, GNAT3, ADGRE1, NEFL, GFI1, CCNB2, DKK2, CLCA2, NNMT, TAGLN3, LRRC52, GRM5, GNMT, TIMP1, SCEL, TESC, COL8A1, PPEF1, PYGM, F2R, HPD, AHNAK2, S100Z, LRRC24, ASB15, TANC2, TENM4, CEP126, CYP1A1, CA14, SPATA18, SLC26A3, APOF, KIAA1210, CCN2, CSMD2, SELL, GPC6, HSPA2, FAM217A, TTPA, SHISA3, CITED1, RPS17, GDF10, COL8A2, THBS4, ALDH1A3, FER1L6, HPSE2, S100A9, DNAJC22, GRIN2D, CETP, AQP4, MAPK15, PLPPR4, DUOX2, MUC1, CACNA1B, CPNE6, RHCG, CHRNA3, SLC24A2, SNAI2, CPA1, SLC15A2, OR6C76, PALM3, ERC2, KCNH5, EFNA2, PHLDA3, VAX2, NPC1L1, MIF, CYP11A1, SGPP2, PDIA2, BMP8A, SUSD2, GALNTL6, RGS4, PAPLN, GZMH, CCL11, EVC, ASPN, FBN1, ATP1A4, KCNK3, LUZP2, ADRA2A, ROPN1B, KCTD17, VDR, OR6C70, RNF17, IL10, EDA2R, FGF12, HEPACAM, SIX1, DAO
